Source: Rummagene, which extracts columns of genes from supplementary tables. Genes are given as human symbols even where the study used another organism, and not in the table's order.

Genes (1628): ZNF280D, SOX11, ZNF7, GZF1, ZNF143, ZNF223, HMG20A, ZNF74, ZNF579, ZGPAT, ZNF716, NACC2, ZNF283, ZNF345, HES4, ZNF606, ZNF254, PLAG1, MLX, ZNF230, ZNF551, ZNF432, ZNF333, RFX4, ZNF385C, TAL2, CREB3L4, ZSCAN18, EGR1, PRDM12, GLI3, BARX2, AKAP8, ZNF679, RARG, DUX3, ZNF419, FOXJ3, ZNF414, NCOA3, XPA, ZNF513, MESP2, ZSCAN29, NR5A2, POGK, SOX8, GSC, ZNF625, THAP5, TCF24, ZNF443, PAX6, HIF3A, THAP9, HSFX1, ZNF793, ZNF276, ZNF641, FOXN4, ZBTB37, HES6, PRDM15, HOXD13, ZNF713, HOXC4, BHLHE40, NKX2-8, ZNF440, ZNF17, ZNF335, HOXC10, GTF2IRD2B, ZNF805, ZBTB25, DMTF1, ZBTB41, NKX2-2, FOXN2, KCMF1, ZNF446, TET3, ZNF493, CREM, ATF5, ZNF629, NR2F2, KLF1, GRHL2, ZKSCAN2, SP110, CHCHD3, ZNF383, TIGD2, PRDM14, ZBTB32, AHDC1, SIX5, ZNF576, LTF, FOXS1, HMG20B, NHLH1, ZNF70, SOX7, FOXO6, MXD3, ZNF580, ZNF581, EHF, MTERF4, ZNF780B, KLF12, MSGN1, MYT1L, EMX1, ZNF24, ZNF320, SOX21, ZNF750, TBX10, ZNF804A, FBXL19, ZNF107, ZNF160, ZFTA, ZNF691, DMRT1, RAG1, ZNF718, ZNF829, ZNF433, ZNF266, ZNF843, ZNF705B, GLI2, GATA5, ZNF229, ZNF197, ZNF484, ZNF561, VENTX, ZNF737, ZNF225, GFI1, BARX1, PRDM16, POU5F1, ZNF684, VSX2, HOXD11, ZXDB, ZNF787, ZXDA, PAX5, LEF1, TET2, ZNF80, FOXD4L4, ZNF624, DNTTIP1, ZNF540, ZNF257, SHOX2, HSF5, JRKL, CARF, ZBTB33, NFATC4, GATA2, ZNF564, SNAI1, FLYWCH1, DACH2, ZNF480, OVOL2, ZNF730, ZNF587B, TWIST2, ZNF598, ZNF585B, ZNF524, SHOX, SOX30, ZBTB24, CSRNP1, NR1I3, KLF15, NOTO, HOXB13, IKZF2, ZBTB43, ZNF706, CRX, ZNF500, TBR1, ZNF789, VSX1, ZNF878, SOX2, JAZF1, ATOH1, ZNF66, SETDB2, RHOXF2B, TBX20, TFAP2A, ARID3C, ZNF77, TP73, ZFY, MYB, ZNF429, ZNF695, FOXN1, ZNF852, ZNF208, TFAP2B, SOX4, TFDP1, IRF8, THRB, PPARD, LIN28B, DPF3, EBF1, NR2C1, CENPX, TBPL1, ZNF554, ZNF587, ZNF518A, SIX6, ZNF689, POU2AF1, KLF13, FOXA3, ZNF653, ZFP64, SNAPC5, LHX5, ZNF544, THAP6, EEA1, NFKB1, ZNF454, BACH1, NKX6-3, ARGFX, ZNF502, FOXR1, ZNF76, HOXA4, ZNF441, ZBTB47, ZNF609, HOXC6, ZNF607, AKAP8L, ZNF71, NR2E1, SLC2A4RG, ZNF705A, EGR3, ALX1, ZNF592, REST, FOXB2, DZIP1, ZNF3, ARID3B, ZNF646, EBF3, ZNF804B, NR6A1, KLF4, GLIS1, ZNF329, KLF5, RFX2, GATA1, ZNF35, DMRTA1, ZNF202, CXXC5, NFATC1, SOX9, PRDM2, GABPA, DMRT2, ARID5B, ZNF605, PCGF6, ZNF589, NR3C1, ZNF600, SPDEF, TCF15, ZBTB42, ZNF891, FOXE3, ATMIN, THAP2, DMRTA2, NKX1-1, KAT7, HES3, ZGLP1, ZFHX3, ARX, BMAL1, HES5, SALL4, CEBPD, KLF16, AHRR, SP2, JUND, PHF20, SIM2, SKI, REXO4, IRF2, PRDM4, MLXIPL, ZSCAN2, FOXO4, MAZ, CGGBP1, TCF7L1, ONECUT2, BSX, PRDM9, ELF2, ZNF212, TCF21, NFXL1, ZFP42, GLI1, ZNF655, ZNF100, FOXH1, CSRNP3, ZNF614, GLIS2, ZNF132, SIX1, IRF1, ONECUT3, MAFA, ZNF512, NR2F1, ZNF543, ZNF778, ZNF382, YY1, ZBTB8B, NRF1, ZFP41, DOT1L, HMX3, ZNF442, IRF9, ZNF319, ZNF546, ZNF221, HNF4A, ZNF322, ZNF451, ZNF282, NFKB2, ZSCAN31, ZNF526, SP5, GRHL1, ZNF528, ZNF267, ZNF560, ZNF366, ERG, IKZF3, FOSL2, REL, HOXB5, HSF2, SIX2, E2F7, FOXI3, ZNF563, CSRNP2, ZNF260, IRF7, POU1F1, ZNF33A, MTERF1, ZNF79, HLX, BARHL2, ZNF417, ATF1, ZNF534, ATOH7, SCAND3, CUX2, ESR2, PAX1, ZNF585A, GATA3, NFATC2, NEUROD4, CLOCK, PREB, ZNF487, AEBP1, HOXA13, ZBED5, RFX7, SMAD3, ZNF521, TEAD2, ZNF214, NFE2L3, ZNF571, THAP8, ZNF662, TCF23, ARNT, EN2, CEBPG, ZNF888, ASCL2, ZNF529, ELK4, ZNF22, ZNF226, ZNF565, ZFP90, SNAPC2, ZNF396, HOXA5, ZNF501, SP3, ZNF75D, NKX2-5, ZNF256, ZNF219, ZNF138, NANOGP8, GPBP1L1, ZNF519, CCDC17, HMX2, ISX, ZSCAN5B, ZNF304, ZNF134, ETS2, MBD2, ZNF92, L3MBTL4, CREB5, ZNF578, TCF20, NPAS1, HESX1, NANOG, BATF2, HOXB4, MXI1, ZBTB2, HEY1, PAX4, DUXA, GBX2, ZC3H8, ZNF558, SRCAP, TERB1, ZMAT1, ZNF552, FOXP4, FLI1, TCFL5, PPARA, MYF5, TFAP2E, SIX4, ZNF213, OTX2, ZBTB18, ZNF669, TBX19, ZBTB35, SNAPC4, ZBTB5, PROX1, ZNF639, CAMTA2, NR1I2, ZNF148, FOXC2, DUX1, HOXA9, TMF1, BHLHA15, ZNF721, JRK, ANHX, ASH1L, ESX1, MBD6, IKZF5, CEBPB, ZBTB26, ZNF610, HOXD3, ZBTB16, IRF6, HOXD1, FOXD1, ZFP62, HINFP, HIC1, FOXP3, ZBTB7B, ZNF616, EGR4, BHLHE23, ZNF239, GSX2, ZNF837, ZIC4, ETV2, ZNF692, KMT2B, CDX1, ASCL3, PRDM13, GTF2I, NCOA1, ZNF346, ATF2, ETV6, TSHZ3, MAFF, PAX9, ZNF23, ZNF180, MYRFL, FOXE1, ONECUT1, TCF4, ZSCAN1, UBP1, E2F6, ZUP1, ZNF394, ESRRA, TP63, FOXD4L5, ZNF608, ZNF570, PKNOX1, POU5F2, OTX1, TBX1, SNAI3, CBLL2, ZNF177, NR4A3, HOXC12, USF3, ZNF784, ELK3, MBD4, PRRX1, ZNF765, ZNF250, PAX7, EMX2, EBF4, NKX6-1, ZFPM2, ISL1, ZNF823, FOXD4L3, STAT5A, ATF6B, IRX5, INSM1, ZNF8, HOXA1, ZNF626, MSANTD4, ZNF814, ZNF732, ZHX1, HMGA2, ZNF785, ZNF827, ZNF764, ZNF599, EGR2, NCOA2, PIN1, ZNF771, FOXJ2, JUN, POU3F2, TERF1, KLF7, DBP, HIVEP3, ZNF181, BARHL1, ZNF398, FOSB, HES7, MIXL1, REPIN1, FOXN3, ZFP92, FOXP1, SP6, HBP1, POU2F3, ZFP82, UNCX, WT1, GTF2B, EN1, IRF3, HOXB3, GPBP1, MEOX1, TFAP2C, JDP2, ZNF316, STAT1, HELT, ZNF135, CIC, ZNF507, ZNF577, ZNF385B, ASCL5, TSHZ2, MKX, ZNF701, ZNF32, PAX8, ZNF418, LHX1, ZNF727, ZMAT4, NANOGNB, TEAD4, ZNF512B, ZNF747, SP100, TBP, DEAF1, ZSCAN4, ZNF728, PITX1, MESP1, SALL3, ZNF99, SREBF1, ZNF26, ZFP91, CENPS, ETV5, ZNF816, SRF, POU2F2, ZNF516, ZNF251, HOXB1, ZNF776, ZNF286A, ZNF124, HOXA11, ZNF671, FOXD4, ADNP, ZNF790, TIGD5, ZNF460, TP53, AKNA, SCML4, FERD3L, ZNF699, ZNF836, ZKSCAN3, NR1D1, ZNF649, NFX1, SMAD5, LYL1, ZNF749, MBNL2, ZNF688, ZNF174, RBSN, ARID5A, ZNF233, PHF1, GLYR1, TFE3, ZIC5, ZNF302, NR1H4, ZNF574, HLF, SGSM2, E2F5, HOXA7, E4F1, MYNN, ZNF575, RHOXF1, ZBTB45, HOXD8, ZSCAN5C, ZNF334, KDM2B, HOXA10, TCF12, FEZF1, ZNF549, GFI1B, SCX, ZNF10, MNX1, ASCL4, ZNF780A, ZNF189, ZFP28, MSC, NHLH2, MSX2, MYBL2, ZNF467, ZNF296, ZSCAN25, ZNF470, MYCL, ZNF431, MECP2, ZNF714, MSANTD1, SOX18, ZNF773, ZNF75A, ZNF831, ZNF619, PHF21A, ZIC1, CAMTA1, MAFB, ZNF426, FOXK2, POU6F2, ZNF311, FOXI2, PRDM6, ZHX3, CENPA, PKNOX2, AIRE, NR3C2, TBX22, YBX1, ZNF347, PDX1, ZNF227, PA2G4, LHX2, BCL11A, ZBTB9, NFE2L2, PAX2, ZNF444, YY2, FOXD4L1, PRRX2, TBX5, ZNF503, ZNF491, LHX8, LHX6, PHOX2B, ZNF277, ZNF710, ZNF253, ZNF652, ZNF799, ZNF658, TFDP3, ZNF667, RBPJL, ESR1, SP140, MEF2D, ZFP69, DNMT1, ZNF423, ZSCAN12, ZFP30, ZNF664, ZBED1, SPI1, MSX1, ZNF350, FOXJ1, ZNF775, FOXM1, ZNF397, EOMES, ZNF860, ZFP57, TFDP2, ADNP2, ZFP3, ZFP1, CENPB, PBX3, ZNF708, ZNF34, SKOR2, CDX4, ANKZF1, CREB1, ALX4, ZBTB17, FOXD4L6, CTCFL, ZNF207, ZNF385A, ZBTB48, SAFB2, ZNF331, ZBTB10, ZBTB38, NKX1-2, ZNF620, ZSCAN9, ZNF644, MBD1, TRERF1, RLF, ZBTB39, NRL, SOX12, DMRTB1, ST18, RFX8, ZNF215, ZNF436, ZNF696, FOXD2, STAT2, NR1H3, HAND1, SMYD3, TLX3, ZNF367, CC2D1A, ZSCAN20, SPZ1, PHOX2A, NFE2, E2F8, BNC1, SOX10, ZNF660, ZNF532, ZNF469, ZNF234, ZNF621, ZNF28, MLXIP, CASZ1, ZNF573, HES1, HOXD9, GCM2, ZNF263, ZNF468, MECOM, KLF6, GATA6, RXRA, KLF14, ZBTB22, ZHX2, NFYA, CHAMP1, TBX2, ZNF595, HMX1, YBX2, GLMP, ZBTB7A, SP4, ZNF729, HIF1A, ZNF408, ZNF774, DACH1, ZNF33B, ATF7, FOXO1, MTF1, TAL1, KIN, ZNF707, ZNF518B, ZNF510, ZKSCAN1, OVOL3, SOX3, RUNX1, ZNF232, SOX15, ZNF768, ZBTB21, TEF, LHX3, HOXC9, ELK1, DBX2, RORB, ZBTB11, TBX15, DPF1, ZBTB40, AEBP2, KDM2A, JUNB, STAT3, ZNF268, ESRRB, ZNF594, ZNF844, ZBTB49, ASCL1, ZEB1, ZFAT, ZSCAN22, NR2C2, ZNF483, CTCF, HAND2, HOXA2, FOXO3, ZNF761, ZNF281, ZBTB1, ATF3, ERF, TEAD1, LMX1A, BORCS8-MEF2B, POU4F1, ZFP14, OLIG1, ZNF665, TBX6, ZNF224, ZNF473, NME2, RORA, ZNF404, GATAD2A, MEF2B, NEUROG3, HOXB7, ZNF497, KMT2A, CEBPA, ZNF677, ZNF628, ZNF44, ZIC2, FIZ1, INSM2, TFAP4, TTF1, ELF4, ZNF865, CCDC169-SOHLH2, BNC2, ZNF681, SALL1, ZNF287, ZNF19, TGIF2LY, NAIF1, AHR, TSHZ1, ZNF318, MEOX2, CDX2, ZKSCAN5, ZXDC, ZNF101, ZNF365, RARA, LIN54, GRHL3, ZNF835, DLX2, NFIA, ZNF98, ZNF557, ZNF165, ZNF362, CUX1, BACH2, PATZ1, ZNF830, ALX3, ZNF430, NFIC, HOXD12, HSFY1, MAFK, NR4A1, HOXB2, ZNF547, NEUROD1, LIN28A, RUNX2, ZNF121, ETS1, ZFPM1, SATB2, USF1, ZNF668, MYBL1, MEF2A, EPAS1, TOPORS, ZNF880, ZNF680, MNT, OTP, HES2, E2F1, THRA, PGR, SNAI2, ZNF821, SREBF2, NFIB, ZNF300, ZNF280B, PURG, ZNF724, ZNF142, TRPS1, HOXC13, ZNF200, FEZF2, POU2F1, NPAS4, ZNF90, NFIL3, ZNF461, ZSCAN32, THAP1, ISL2, ETV7, ATF4, TFEB, ZNF479, LEUTX, CBX2, SIM1, NPAS2, NPAS3, ZNF548, SMAD4, SP140L, ZNF235, ZBTB8A, ZNF704, GTF2IRD2, MTF2, GBX1, PLAGL1, SALL2, NR2E3, ZIM3, BATF3, ZNF777, SPIC, DLX6, NEUROG1, ZNF91, ZNF462, PLSCR1, ZNF627, ZNF20, ZSCAN5A, PURA, ZBTB44, ZNF879, DUX4, ARID2, FOXL1, ZNF845, HIC2, GMEB1, ZSCAN10, SEBOX, SPIB, ZNF195, AR, SOHLH2, SAFB, KLF17, IRF5, ZNF705D, ZNF43, ZNF25, CEBPE, DRAP1, USF2, FOXB1, NKX3-1, ZNF586, ZNF678, ARID3A, ZSCAN23, OVOL1, DLX5, BPTF, ZNF136, ZNF83, ZEB2, ZNF736, NFE2L1, IRX3, RELA, ZBTB34, SKOR1, CXXC1, ZKSCAN4, MYOG, RFX3, ZNF572, ZNF676, HSF4, ELF1, ZNF846, HOXB9, POU3F4, NFAT5, MXD4, GATAD2B, ZNF354B, TCF7L2, ZNF550, ETV4, FOXA1, SOX5, HMBOX1, ZNF280A, ZNF618, ZNF496, SCRT2, VAX2, PLAGL2, ZBTB46, ZNF324, MEIS1, ZBED3, ZNF385D, STAT5B, TIGD7, ZBED2, TFCP2L1, RFX5, NKX2-1, ZNF358, NOBOX, SCMH1, FIGLA, BMAL2, FOXQ1, TCF7, E2F4, POU3F3, TLX2, LBX1, MEIS2, IRF4, VDR, DR1, CREB3, PTF1A, ZNF236, FOXF2, ZNF630, ZNF567, ZNF449, GLI4, TGIF1, HNF4G, ZBED6, ZNF175, CREB3L3, NEUROG2, ZNF169, ZNF133, THAP12, NEUROD2, L3MBTL3, KLF2, PITX3, ZNF117, MEF2C, NR2F6, OSR2, MAFG, ZNF155, MAF, EBF2, ZNF45, OLIG3, FOXP2, ZIK1, IRX1, ZNF471, ZNF273, ZNF654, PBX2, HIVEP2, ZNF783, ZNF697, SKIL, IRX2, OSR1, SOX13, ATOH8, HOXC11, E2F2, ZNF16, PRMT3, EVX1, FOXR2, FOSL1, ZNF536, ZNF248, ZNF763, LHX4, HNF1B, MYC, ZNF114, NKX6-2, PRDM5, THYN1, KLF11, DPRX, LBX2, MYCN, MAX, NFIX, DMBX1, SOHLH1, DMRTC2, ZNF410, ZNF57, FOXL2, ZNF85, ZNF556, TWIST1, FOXA2, ZNF746, ZNF813, ZNF717, ZNF48, ZNF709, E2F3, FOXD3, ZNF683, HEYL, XBP1, PPARG, CREB3L2, PRDM8, KLF8, ZFP37, ZNF217, PRDM10, ZNF648, ZNF541, SON, ZNF37A, THAP11, HMGN3, HDX, RARB, ZNF140, ZNF488, CXXC4, ZNF395, THAP10, WIZ, ZNF615, ZNF596, ZNF439, MYT1, ZIC3, TGIF2LX, ZNF566, ESRRG, RREB1, ZNF492, ZNF317, RFX6, RBPJ, TIGD3, ZBED4, ZNF41, ZNF485, FOXG1, ZNF285, ZNF786, SOX1, PROP1, ZNF611, FOXF1, MYSM1, NKX2-3, TCF3, KDM5B, ZNF623, ZNF30, RUNX3, ZNF486, ZBTB20, ZNF93, ZNF428, ELF3, BHLHE22, HSF1, PEG3, ZNF337, POU6F1, SP7, ZBTB12, SPEN, TEAD3, BCL11B, ZNF146, ZNF384, SOX6, HOXB6, ZNF264, ZNF674, TIGD4, ZFP2, BCL6B, MEIS3, THAP7, OLIG2, ZNF69, ZFHX4, PITX2, FOXI1, ZNF808, TBXT, ELF5, ZNF445, MZF1, SP1, RORC, ZNF84, ZNF354C, ZNF883, ZNF740, ZNF420, ZNF141, RFX1, ZNF292, ZKSCAN7, ZNF568, LHX9, ZNF205, ZNF705G, ZNF157, PAX3, ZBTB7C, ZNF792, FEV, TBPL2, ZNF687, PRDM1, SMAD9, ZNF530, ZSCAN21, ZKSCAN8, NR1D2, MXD1, CENPT, ZNF514, PBX1, SATB1, PURB, NR0B1, ZNF850, ZFHX2, ZNF770, KCNIP3, ZNF562, CREBZF, ZNF555, CREB3L1, ZNF12, HSFY2, BAZ2A, ZNF675, ZNF597, NKX3-2, GMEB2, KLF10, RXRG, ZNF517, ARNT2, ZNF324B, ZNF703, HIVEP1, IRX4, SCRT1, SMAD1, POU3F1, TIGD1, TBX18, MTERF3, FOS, HOXD4, ARHGAP35, ZNF391, ZSCAN16, ZNF735, CDC5L, ZFX, VEZF1, ZNF582, ZNF559, CPXCR1, HSFX2, NKRF, ZNF875, ZNF791, TLX1, ZNF800, LCORL, HOXD10, MYF6, ZNF18, BATF, PROX2, ZNF14, FAM170A, ZBTB3, TSC22D1, ZNF275, AHCTF1, HMGA1, BCL6, ZNF853, DLX3, GTF2IRD1, NKX2-6, RELB, PBX4, BAZ2B, ZNF341, ZSCAN30, TIGD6, ZNF416, DLX1, ZZZ3, ZNF415, STAT6, SOX17, POU4F2, ZNF670, KLF3, ZNF490, DLX4, IKZF4, TET1, FOXC1, ZNF613, GATA4, SP9, ZNF2, HOXC8, NFYC, IRX6, DDIT3, BBX, MITF, ZNF584, TBX21, ZNF154, NFYB, NFATC3, HOXA3, ZNF222, ZNF81, TPRX1, PCGF2, ZNF506, RAX, ZFP69B, HOXA6, GLIS3, GSC2, NEUROD6, FOXK1, SETBP1, ZIM2, DBX1, ZNF112, MBD3, ZNF407, MSANTD3, LCOR, BHLHA9, ETV3L, TFCP2, RBCK1, LMX1B, KLF9, MTERF2, CPEB1, NKX2-4, POU5F1B, TGIF2, ZNF284, ZNF682, HNF1A, ZNF569, HEY2, TFAP2D, BRF2, ZNF182, ZNF438, ZBTB14, ZNF525, ZNF425, SOX14, CREBL2, RXRB, ZSCAN26, ETV1, ZNF527, ZNF474, MYRF, ZNF274, ZBED11, ZNF841, MGA, TBX4, ATF6, MYOD1, STAT4, ZNF583, ZNF184, GCM1, RBAK, GSX1, NR1H2, EVX2, ZNF354A, ZBTB6, ZNF326, TBX3, RAX2, ZNF511, IKZF1, NR4A2, SETDB1, ZNF772, HOXB8, PRR12, MYPOP, YBX3, ZNF711, THAP3, NR5A1, L3MBTL1, HOXC5, SRY, POU4F3, RHOXF2, BHLHE41, SIX3, ZNF280C, TFEC, ZNF700, ZNF672, TRAFD1, SP8, DMRT3, CEBPZ, ZNF782, ZNF343, TERF2, THAP4, HHEX, ZNF726, GTF3A, VAX1, DRGX, ZNF211, ZBTB4, HOMEZ, ETV3, ZNF766
Column: Table_4.xlsx-Transcription_Factors-Table_4_v1
Caption: which are known to be expressed in lineage and cell type specific manner [(25); **Supplementary Table 4**]  Click here for additional data file

Genes (1625): ZNF573, STAT4, OTP, ZNF761, GLIS2, ZKSCAN7, ZNF90, NR4A3, SALL2, ZNF410, SCX, HLF, MBD6, TP63, ZNF679, ZSCAN16, ZIC5, ARGFX, ZNF213, BCL11B, HOXB6, FOXD4L1, GTF2IRD2B, HLX, ZNF589, KLF11, ZFHX4, LYL1, SCMH1, ETV7, ZNF181, ZBED11, ZMAT4, FEZF2, DLX1, LIN28A, ZNF91, CDX2, ZNF226, IRX3, TBX6, ZNF480, ATOH8, ZNF704, ZNF780A, CHAMP1, ZNF324B, MLXIPL, PHOX2A, NR6A1, ISX, THAP11, ZNF141, MYRF, DPRX, OVOL2, ZNF582, ARNT2, SPZ1, TERB1, THAP3, ZNF740, MEOX2, ZBTB42, MBD4, CREB3L1, ZNF525, PRMT3, ZNF497, ZNF408, TET1, ZNF689, ZNF384, ZNF708, ZNF692, PEG3, TBX22, ZNF514, ZBTB41, ZNF701, SNAPC4, ZNF789, E2F4, ZNF438, ZNF157, NR2C2, NR1D1, DLX2, SPIC, USF1, EMX1, AKNA, CBX2, ZNF670, NFIL3, ESX1, ZNF804A, ZNF675, ZNF398, XPA, KLF7, SOX3, ZNF619, CBLL2, PIN1, ZNF805, MYNN, CENPT, TBX15, GTF2I, MYBL1, SOX4, DMRTB1, TPRX1, TGIF2LX, ZBTB20, PTF1A, ZNF263, LIN28B, NFYA, SEBOX, ELF2, TCF21, TBX3, L3MBTL4, ZNF688, ZNF587B, MYC, ZNF706, STAT2, ZNF212, MSX1, SNAPC5, NME2, SKOR2, ZNF41, TBPL1, POGK, MESP1, ZNF652, ZFAT, DR1, ZIC1, ZNF440, ZNF182, JDP2, STAT3, RARB, TBX4, PRDM8, PATZ1, ZSCAN25, DBX1, ZSCAN4, ZNF324, ZNF100, ZNF816, PBX1, ZBTB40, FERD3L, HIF3A, ZNF32, NR1H4, ZNF774, DRGX, ZNF354A, GMEB1, MYT1L, RFX2, MZF1, CENPX, ZNF665, NKX2-8, ZNF30, FOXN3, HSFX2, KLF12, THAP9, CPEB1, ZUP1, TSHZ2, MYCN, ZNF829, ZBED2, HOXB1, NFATC1, SOX15, GRHL1, ZNF587, ZNF782, POU2F3, ELF4, THAP4, SP9, SP2, ZNF678, ZNF626, MGA, ZBTB21, BHLHA15, YBX2, VAX1, OSR2, ZSCAN32, TCF15, CTCFL, ZNF75D, ZNF728, RXRA, VENTX, TBXT, ZIC4, GLIS1, TIGD3, ELF5, HOXD4, AEBP1, ZNF483, ONECUT2, KLF5, ZNF581, ZNF428, ZNF787, ALX4, CCDC17, ZNF831, ZFHX3, NR4A2, EBF4, SPI1, GBX2, ZKSCAN4, ZNF285, ZNF776, ZNF524, ZNF257, ZNF878, MYF6, RAX, YBX1, HBP1, XBP1, ZSCAN31, ZNF771, POU2AF1, BNC2, NFATC2, ZNF716, TCF12, CARF, POU3F4, CEBPG, ZNF703, GATAD2A, ESRRG, ZNF416, FOXS1, TFAP2B, GMEB2, ZNF180, ZNF343, HIC1, ZNF835, ZNF791, ZNF600, RUNX2, TBX2, TLX2, ZNF561, NRF1, FOXF1, ZNF717, ZNF507, ZNF684, TEAD4, ZIM3, ZFP69B, ZBTB47, PRDM4, TCF7, SPIB, ZNF808, ZEB2, ZNF195, ZNF639, JUNB, PRRX1, PURA, ZBTB5, CREBZF, ETS1, ZBTB7A, SIX1, KCNIP3, FOXE3, ZNF80, IKZF2, ASCL4, LCOR, ZSCAN29, MITF, PLAG1, ZNF248, AHCTF1, SOX17, ZNF394, HSF5, PRDM15, SHOX2, ZNF510, POU4F3, RORB, HMX3, ZNF470, ZNF727, FOSB, ZBTB7C, ZIC3, ZNF433, HOXC9, ZNF417, FOXN2, ZNF804B, ZNF282, ZFPM2, RLF, NR1D2, MXD4, ZNF7, ATF5, TBX20, CLOCK, TGIF2, MEIS1, SIM2, ZNF396, NFYB, ETV1, ZNF646, TBX19, NR1H3, SOX18, ZNF468, NOTO, E2F3, ZNF610, ZNF391, ZNF81, HMGA1, ERF, BCL11A, ZNF479, DOT1L, ZNF451, PDX1, ZNF607, E4F1, ZNF888, ZNF114, JAZF1, NFE2L2, ESRRB, ZHX1, ZBTB17, CGGBP1, ZFP28, MAX, TBX18, GATA2, CREB3L4, E2F7, ZKSCAN2, HOXB4, KLF8, ZSCAN18, DLX5, PCGF6, LBX2, MTERF2, GCM2, SP140L, BHLHE23, HSF1, ZNF250, BCL6, FEZF1, FAM170A, HOXA6, BATF, NFIB, ZNF311, ELK1, ZNF304, DMTF1, ZBTB7B, EPAS1, ZNF529, ARHGAP35, ZNF300, KLF10, SKOR1, NR2F1, ZNF655, SMYD3, ZNF423, PLAGL1, ZNF276, TFEB, ZBTB10, NFX1, PRDM14, ZNF735, MBNL2, SPEN, ZNF534, ZNF705D, ZNF554, BARHL1, ZNF221, HHEX, TAL1, ZNF511, ZKSCAN8, CXXC5, RORC, ZNF71, EBF1, ZNF98, ZNF611, ZNF225, ZNF222, PRDM2, NKX2-1, SIX5, ZNF883, ZNF594, PRR12, YY1, ZFP14, TSHZ3, DUXA, ZNF532, SOHLH1, ZSCAN30, SREBF1, THAP12, REPIN1, ZNF165, ZNF697, SOX11, GATA4, TSHZ1, ZNF107, ZNF846, TAL2, ANHX, MEIS2, ZBTB48, TMF1, SRCAP, HOXD11, DMRT1, ZNF592, SP8, ATF7, SETDB1, L3MBTL1, PITX2, PHF21A, GFI1, ZNF711, ZNF768, ZNF730, CREB3, GATA1, ZNF239, TFEC, CEBPZ, PROP1, ZNF606, ASCL1, ZNF527, GTF3A, YBX3, MTF1, HSFY1, BAZ2A, ETV3L, GATAD2B, SOX30, ZNF444, GSC2, DMRTA2, ZNF234, ZBTB39, MEOX1, GABPA, MYCL, ZNF382, ZNF557, MXD1, TLX1, ZNF875, ZNF575, POU3F2, SP110, ZMAT1, ZNF366, ZNF335, TWIST1, ZNF544, ZFP37, TSC22D1, RBCK1, FOXE1, ARID3A, ZNF280B, ZNF614, STAT5B, RFX1, MBD3, ZBTB18, ZNF773, NEUROD1, PAX8, MSANTD1, ZNF726, ZNF682, PKNOX2, ZBTB34, HMG20A, ZNF230, ZNF664, HAND2, LBX1, MEF2A, ZNF223, NPAS4, IRX1, ZBTB11, ELF1, KDM5B, CSRNP3, MAFA, ZNF443, ZNF853, NOBOX, NFIC, HOXD1, ZNF2, NPAS1, ZNF280A, SOX14, THYN1, ZNF674, POU3F3, FOXN4, ZKSCAN5, NAIF1, NFAT5, CREB3L3, CEBPA, FOSL1, ZNF431, KDM2B, STAT5A, HOXA5, LMX1B, ONECUT3, ZNF273, PROX1, ZSCAN20, TBX10, TTF1, HES1, ZBTB35, ERG, ZNF577, ZNF521, SATB2, PBX4, ZIC2, ZNF99, ZNF672, ZNF44, CIC, NRL, ZBED1, FOXK2, ZNF880, EGR1, ZBTB44, PRDM13, ZNF551, SP140, ZNF790, NANOGP8, FOXD3, GBX1, IKZF3, WIZ, CHCHD3, SKIL, HOXD12, CRX, FEV, BHLHE40, CENPA, ZNF526, ZNF518B, ZGPAT, FOXF2, TEAD2, CAMTA2, FOXO6, HEY2, HOXB2, REXO4, ZNF34, HOXD10, KLF15, TRAFD1, EMX2, ZNF197, ZNF473, KLF6, TCF7L1, ZNF484, ZNF732, PITX1, ZNF492, THAP8, PRDM9, ZNF556, SNAI3, ZNF35, ASCL5, ZNF680, ZNF850, ETV5, TRERF1, FOXD4L3, ZNF580, ZNF844, RAG1, DBP, ZNF76, IRX2, LHX2, IRF1, ZSCAN1, ZNF493, ZNF84, ZNF467, CCDC169-SOHLH2, ZNF786, MSX2, MTERF4, ATMIN, HEYL, NEUROD2, ZNF598, BMAL2, ETV4, SALL3, ZNF530, ETS2, RXRB, FOXL2, HOXA3, ZNF827, ZNF420, FOSL2, ZSCAN5B, ZNF124, HOXB3, HOXD13, CREB1, LHX6, PCGF2, ZNF442, MEIS3, NHLH1, ZNF200, ZNF334, ZNF563, PHF19, MKX, HEY1, PAX3, VSX1, ATF6B, ZNF501, ELF3, HNF4G, ZNF184, MNX1, KLF14, ZNF25, UBP1, MECP2, PAX2, ZNF548, ZNF350, ONECUT1, UNCX, BBX, ZNF358, ZNF253, ZNF487, MEF2D, ZFX, ZNF518A, ZNF414, ATF4, ZFP57, ZNF160, ALX1, ZNF138, ZNF687, CPXCR1, STAT1, FOXO4, ZNF793, GCM1, ZNF385A, ZNF624, ATOH1, VSX2, TIGD4, IRF5, PPARA, ZNF383, ZNF136, IRX5, IRF6, GTF2IRD2, ZNF654, MBD1, ZNF320, LIN54, RFX4, NR2E3, DMRTC2, ZNF713, ZNF385D, NFYC, ZNF710, PAX9, CREM, ZNF17, ZNF766, MEF2C, TGIF2LY, JUND, DUX4, THAP5, ZNF33A, MBD2, PRDM10, DMBX1, HOXA1, THRB, NKX2-3, FOXP4, ZNF691, ZNF205, ATOH7, ZNF77, IRF4, ZNF133, NEUROD6, PURB, FOXD4L4, BSX, SALL4, TFCP2L1, ZNF219, ZNF367, NKRF, MSC, ZNF471, EGR4, KLF4, ZNF439, PRDM16, GPBP1, NR2F2, NR5A2, FOXA3, INSM2, SNAPC2, AIRE, FOXJ3, ZNF207, TCFL5, ZNF429, PRDM1, MSANTD3, ZNF140, CXXC1, SNAI1, NR5A1, HOXA4, CUX2, KLF3, ATF1, TFAP4, DACH2, ZNF316, ZNF705A, ZNF800, ZNF608, KCMF1, AHR, SHOX, ZNF541, HOXD8, ZNF404, ZSCAN26, ZNF287, POU6F1, TERF2, GSC, ZNF596, EVX1, ZNF143, ZNF649, CUX1, HNF1B, ZNF333, NR2C1, ATF2, PAX5, INSM1, TP73, ZNF718, SAFB, SLC2A4RG, ZNF813, HMBOX1, ZNF322, ZNF496, IKZF4, ATF7-NPFF, ZNF566, PHOX2B, DLX4, HIVEP3, ZKSCAN1, ZFP30, PAX6, ZNF169, ZNF57, MYT1, ZNF737, ZNF605, RAX2, TFAP2D, EOMES, ZIM2, RBPJL, ZBTB43, SMAD9, ZXDC, HES2, ZNF506, MXI1, ZNF177, PAX1, MTERF1, ZNF627, ZNF721, ZBTB1, ZNF33B, ATF3, ZNF12, KMT2A, ZNF709, HOXC6, POU3F1, VEZF1, NKX6-1, ZSCAN12, MYPOP, SREBF2, ZNF681, ZBTB4, ZBTB33, ZNF628, ZNF705G, AKAP8, IRF7, FOXK1, NANOG, MAFK, MESP2, ZFTA, ZBED5, AKAP8L, ZBTB49, ZSCAN21, ZNF292, TOPORS, ZNF134, ZNF20, ZBED4, ZBTB26, IRF3, CSRNP2, POU6F2, NEUROD4, NPAS3, ZFP42, ZNF174, PKNOX1, TBX1, RELB, ZNF233, RFX5, ZNF214, SMAD4, RBSN, SOX8, ZKSCAN3, ZNF660, MSGN1, ZNF146, TBP, ZNF695, ZFP3, MSANTD4, IKZF5, SOX9, BARX2, KLF9, GLI1, ZNF707, HESX1, ZNF331, TBPL2, ZNF92, ZNF93, ZSCAN23, RHOXF1, POU4F1, ZNF778, SOX10, ZNF235, HIVEP2, ZNF142, TBX21, ZNF454, ZNF22, ZBTB46, ZNF668, HES6, ZNF783, NKX2-5, ZNF549, SMAD5, ZNF705B, ZNF3, ZNF236, THAP7, ADNP, NFKB1, THAP1, ARID3C, ZNF669, ZNF585B, LHX3, ZNF662, CDX1, MXD3, PITX3, ZSCAN5A, NHLH2, HOXA10, ZNF284, FOXA1, HDX, ZNF571, ZNF879, HNF4A, SOX12, TFAP2A, E2F1, ZSCAN2, HMGA2, ZNF266, RHOXF2B, FIZ1, ZNF700, E2F5, ZNF613, GLIS3, EEA1, ZNF699, ZNF37A, PHF1, SOX2, HIC2, MAFB, THAP6, HMX1, HINFP, ZNF536, TLX3, ZNF729, ZNF517, PBX3, TRPS1, ZNF365, KMT2B, ZNF621, ZNF337, ZNF280C, FOXP2, ZNF274, ESR2, RXRG, ZFP2, HIVEP1, ZFP82, ZNF843, FOXI1, NKX2-6, PLSCR1, ZFP62, THAP2, HOXA7, PRRX2, SIX6, ZNF175, NFKB2, RBPJ, RORA, DPF1, PREB, ZNF547, JRKL, ZNF629, RARG, HOXA11, HOXD3, KLF16, ZNF430, LHX8, BHLHE22, ZNF724, BARX1, MLXIP, SIX2, ZIK1, ASCL2, ZNF83, ZBTB3, GLYR1, FOXI2, POU2F1, ZNF578, E2F6, ZNF512, AR, JUN, NCOA3, ZFP1, ZBTB22, ZNF418, ZHX3, ZNF546, MECOM, POU4F2, ZNF865, FOXJ2, HSF2, ZNF260, ZFP90, FOXP1, ZNF354C, ALX3, ZBED3, ZNF469, ZNF85, TP53, KLF13, DPF3, BHLHE41, AHDC1, SP3, FOXM1, ZNF528, SPDEF, HSF4, DACH1, TCF24, ZNF823, ZNF836, STAT6, SATB1, ZNF215, FIGLA, ZNF19, ZNF763, NFXL1, ZBTB25, CENPB, ZNF426, ZNF653, NR3C1, ZBTB8B, ZNF10, NFE2L1, DDIT3, FOXO1, ZNF570, ZNF641, ZNF385C, ZNF568, ZNF132, FOXH1, RFX8, BAZ2B, LTF, MTF2, SCML4, MYRFL, KAT7, MYB, GPBP1L1, ZNF280D, FOXD4L6, ZNF211, FOXL1, ZNF491, FOXB2, ZNF765, TBR1, ZNF24, ZNF749, NANOGNB, VAX2, BATF3, ZNF407, TIGD1, FLI1, ZNF460, ZBTB45, TBX5, PAX7, ZNF569, FOS, ZNF623, NKX6-2, ZNF329, GTF2B, ZNF436, NR2E1, NKX2-4, DMRT2, ZNF385B, ZNF208, ZNF217, NEUROG3, TCF4, ZNF736, DRAP1, REST, GSX2, ZFP69, IRX4, RUNX3, TCF20, ZNF256, OLIG2, NEUROG1, ZNF630, ZNF425, ZNF845, ISL1, ZNF792, GLI4, RREB1, AEBP2, ZNF564, TEAD3, SALL1, HOXB8, BACH2, ZNF148, ZNF446, MLX, SCAND3, HMGN3, TFAP2E, HES5, ZNF516, POU5F1B, IRF9, HES3, GATA5, EN1, VDR, ZNF597, NR1H2, HOXC12, ZNF441, NKX3-1, RUNX1, ZNF860, SOHLH2, THRA, ASCL3, RELA, HOXB5, IRX6, NKX6-3, TWIST2, SP7, ZNF317, NFE2, CENPS, CEBPD, TFDP3, ZC3H8, ZNF821, ZNF780B, HOXB9, ZNF264, ZNF784, NACC2, SP4, ZNF23, GLI2, CASZ1, ZSCAN5C, NFIX, HES4, SRY, ZNF69, POU2F2, PRDM5, SCRT1, ZFP91, ZNF16, ZGLP1, PRDM6, NR1I3, ZNF445, HAND1, SP6, IRF2, ZNF121, TERF1, LEUTX, RHOXF2, JRK, ZNF572, ZNF585A, ZNF595, ARX, MAFF, SOX21, CDC5L, ZBTB37, EBF2, GATA3, HSFX1, ZNF841, EVX2, NFATC4, TFDP1, HOXC13, ZNF502, ST18, ZNF609, ZNF500, SMAD1, ARID5B, ZNF251, WT1, NR3C2, FOXP3, NFATC3, BPTF, KDM2A, ZNF302, TEAD1, HOXA13, FOXJ1, TCF23, SP100, LMX1A, ZNF341, RFX3, SOX5, ZNF474, HELT, HOXA9, ZFP41, PPARG, LHX4, PBX2, DEAF1, MYF5, ZNF775, HNF1A, TIGD5, ZNF432, MYSM1, ZNF584, TFAP2C, HOXC8, ZHX2, TCF3, HSFY2, ZNF565, ZNF229, POU1F1, GFI1B, FOXD2, MNT, ZNF550, BARHL2, PPARD, ISL2, ZNF770, ZNF599, CAMTA1, ZNF75A, SMAD3, SKI, ZNF512B, ZNF625, NR4A1, ZNF799, ZNF814, GLI3, ZNF552, ZBTB12, ELK3, EHF, ANKZF1, ESR1, ZNF683, ZNF777, SIM1, ZNF43, ZNF677, SOX13, EN2, BATF2, FOXN1, MAZ, ZNF648, KLF17, FOXD4L5, ZNF503, ZNF519, FOXA2, ELK4, TCF7L2, ZNF586, ZNF267, PGR, PHF20, FOXD1, NKX2-2, ZNF296, ZXDA, HOXC5, SETDB2, ZNF318, ZNF513, CREB3L2, E2F8, ZNF490, ZNF45, BRF2, ZFP92, KIN, ZSCAN22, ZNF326, ZBED6, LCORL, ZEB1, ZNF830, ZNF540, ZNF488, ZNF189, SAFB2, CSRNP1, DNMT1, EGR3, ZNF155, ESRRA, MYOG, ZNF395, DLX6, ZNF461, FOXC2, ZNF618, ZSCAN10, SP5, NR1I2, NFE2L3, NEUROG2, HOXA2, ZNF8, USF2, ZNF66, TIGD7, POU5F1, ZNF764, SCRT2, LHX1, PAX4, BHLHA9, E2F2, ZBTB9, MAF, HMG20B, NPAS2, ZNF772, SIX3, ZBTB14, SIX4, ZNF462, SETBP1, ZNF202, ZNF48, ATF6, DMRTA1, ZXDB, FBXL19, ZNF558, GZF1, ARNT, CC2D1A, PRDM12, ZNF555, ZNF574, FOXC1, ZNF397, ZNF543, CTCF, ZNF281, FOXD4, RFX7, CEBPB, SOX7, POU5F2, ASH1L, PURG, ZNF112, DBX2, DNTTIP1, CREB5, ADNP2, ZNF345, PROX2, FOXQ1, ZFY, ZNF419, ZNF319, ZNF135, ETV6, FOXI3, AHRR, LHX5, CXXC4, SNAI2, GSX1, ZNF79, HOXC4, ZNF26, ZNF747, HOXC11, ZNF583, ARID2, HOXB13, TGIF1, ZNF714, DZIP1, BACH1, NR0B1, RARA, ZZZ3, ZNF362, KLF1, RBAK, TFCP2, SP1, REL, OSR1, KLF2, ZNF616, USF3, FOXG1, CEBPE, ZNF277, HOXD9, MIXL1, ZSCAN9, LHX9, TEF, OLIG3, YY2, NKX1-2, ZNF852, ZBTB16, GRHL3, LEF1, ZNF286A, ZNF667, GTF2IRD1, ETV3, ZNF283, ZNF275, ZNF567, CDX4, ZNF268, TFDP2, ZNF346, ZNF892, ZFHX2, ZNF615, RFX6, NR2F6, ZNF28, ZNF644, ZFPM1, PA2G4, ZNF101, CREBL2, ZNF671, ZFP64, PLAGL2, ZNF785, ZNF485, TIGD2, ZNF658, NFIA, SRF, SGSM2, MYBL2, MTERF3, FOXR1, GATA6, MAFG, ZBTB38, ZNF227, FOXO3, HES7, ZNF620, HOXB7, FLYWCH1, IRF8, HIF1A, EGR2, ZNF74, NCOA2, BMAL1, OTX2, MYOD1, ETV2, DMRT3, BCL6B, ZNF70, ZNF559, ZNF676, GLMP, ZNF224, HOXC10, TET2, TIGD6, ZNF562, ZNF18, ZBTB6, TFE3, OVOL3, DLX3, HMX2, ZNF750, ZNF891, ZNF837, SON, ARID3B, BNC1, ARID5A, ZNF14, OVOL1, OTX1, NKX1-1, ZNF579, NCOA1, OLIG1, IKZF1, ZNF576, SOX1, ZNF696, ZNF254, ZNF486, TET3, FOXR2, THAP10, EBF3, ZBTB32, ZNF154, ZBTB24, ZNF232, FOXB1, ZNF354B, L3MBTL3, NKX3-2, ZNF449, ZBTB2, SOX6, ZNF347, ZBTB8A, GRHL2, ZNF415, ZNF746, ZNF560
Column: Table_4.xlsx-Transcription_Factors-Unnamed_1
Caption: which are known to be expressed in lineage and cell type specific manner [(25); **Supplementary Table 4**]  Click here for additional data file

Paper: PMC6691814 (part 3 of 7)
